Paper: PMC11401016
Gene lists read by software from the paper's tables and supplementary files (Rummagene). Names were converted to human gene symbols, whatever the organism studied; row order is not kept.

Column: sj-docx-2-his-10.1177_11786329241274479.docx-2-No
Genes (7): C7, C9, C3, C6, C2, C4A, C5
